Paper: PMC6704361
Source: Rummagene, which extracts columns of genes from supplementary tables. Genes are given as human symbols even where the study used another organism, and not in the table's order.

Column: CYTO-93-592.nxml--Specificity
Caption: Combining classical lineage markers with a range of phenotypic parameters (Table **2**)  Reagents used for OMIP‐047CD3CD14CD16Dead cellsCD19CD10IgDCD38CD21CD27IgG1IgG3IgACCR7CXCR3CXCR4CXCR5IL‐21RKi67
Genes (10): CXCR5 CD14 CD19 CXCR4 MME CD27 CCR7 CR2 CD38 CXCR3

Column: CYTO-93-592-s002.docx-2-Specificity
Caption: Supporting Information MIFlowCyt  Click here for additional data file
Genes (9): CCR7 CD38 CXCR3 CD14 MME CD27 CD19 CXCR5 CR2

Column: CYTO-93-592-s002.docx-5-Panel_4
Caption: Supporting Information MIFlowCyt  Click here for additional data file
Genes (9): CD38 MME CD27 CCR7 CD19 CXCR3 CR2 CXCR5 CXCR4
